Paper: PMC5349607
Source: Rummagene, which extracts columns of genes from supplementary tables. Genes are given as human symbols even where the study used another organism, and not in the table's order.

Column: srep44260.nxml--Gene
Caption: and signaling factors in IS cells and LiCl-treated controls in comparison with non-treated controls (**Table 3**)  The basal level of gene expression in LiCl-treated control and IS compared to non-treated control osteoblastsControlBMP2PTGS2RUNX2SPP1CTNNB1GSK3BINVSAXIN2PTCH1GLI1ITGB1ITGB3POC5
Genes (8): ADGRG6, FGF3, KIF6, LBX1, PAX1, POC5, PTK7, TBX6

Column: srep44260.nxml--Unnamed_0
Genes (13): AXIN2, BMP2, CTNNB1, GLI1, GSK3B, INVS, ITGB1, ITGB3, POC5, PTCH1, PTGS2, RUNX2, SPP1

Column: srep44260-s4.xls-Supplementary_Table_variant_inp-Unnamed_5
Caption: Supplementary Table S3
Genes (2280): A3GALT2, AADACL3, AADACL4, AAK1, ABCA4, ABCB10, ABCB11, ABCD3, ABCG5, ABCG8, ABHD1, ABL2, ACADM, ACBD3, ACBD6, ACKR1, ACMSD, ACOT11, ACOT7, ACOXL, ACP1, ACP6, ACTG2, ACTL8, ACTN2, ACTR1B, ACTR2, ACTR3, ACTRT2, ACVR1, ACVR1C, ACVR2A, ACYP2, ADAM15, ADAM17, ADAM30, ADAMTS4, ADAMTSL4, ADAR, ADCY10, ADCY3, ADD2, ADGRB2, ADGRF3, ADGRL2, ADGRL4, ADI1, ADIPOR1, ADORA1, ADORA3, ADPRS, ADSS2, AFF3, AFTPH, AGBL4, AGBL5, AGL, AGMAT, AGO1, AGO3, AGO4, AGRN, AGT, AGTRAP, AHCTF1, AHCYL1, AHDC1, AIDA, AIM2, AIRIM, AJAP1, AK2, AK4, AK5, AKIRIN1, AKNAD1, AKR1A1, AKR7A2, AKR7L, AKT3, ALDH4A1, ALDH9A1, ALG14, ALG6, ALK, ALKAL2, ALLC, ALMS1, ALPL, AMIGO1, AMMECR1L, AMPD1, AMPD2, AMY2B, ANGEL2, ANGPTL1, ANGPTL3, ANGPTL7, ANKRD13C, ANKRD23, ANKRD35, ANKRD36, ANKRD36C, ANKRD39, ANKRD45, ANKRD53, ANP32E, ANTXR1, ANXA4, ANXA9, AP4B1, APCS, APH1A, APLF, APOA2, APOB, APOBEC4, AQP10, ARF1, ARHGAP15, ARHGAP25, ARHGAP29, ARHGAP30, ARHGEF10L, ARHGEF11, ARHGEF16, ARHGEF19, ARHGEF2, ARHGEF33, ARHGEF4, ARID1A, ARID4B, ARID5A, ARL5A, ARL6IP6, ARL8A, ARMH1, ARNT, ARPC5, ARV1, ASAP2, ASAP3, ASB17, ASB3, ASH1L, ASPM, ASTL, ASTN1, ASXL2, ATAD2B, ATAD3B, ATF3, ATF6, ATG4C, ATL2, ATP13A2, ATP1A1, ATP1A2, ATP1A4, ATP1B1, ATP2B4, ATP5IF1, ATP5PB, ATP6V0B, ATP6V1B1, ATP6V1C2, ATP6V1E2, ATP6V1G3, ATP8B2, ATPAF1, ATRAID, ATXN7L2, AUNIP, AUP1, AURKAIP1, AXDND1, B3GALNT2, B3GALT1, B3GNT2, B4GALT3, BABAM2, BARHL2, BAZ2B, BBS5, BCAN, BCAR3, BCL10, BCL11A, BCL2L11, BCL2L15, BCL9, BEND5, BIN1, BIRC6, BLZF1, BMP10, BNIPL, BOLA1, BOLA3, BPNT1, BRDT, BRINP2, BRINP3, BROX, BSDC1, BSND, BTBD19, BTBD8, BUB1, C1QA, C1orf105, C1orf115, C1orf116, C1orf141, C1orf146, C1orf162, C1orf174, C1orf185, C1orf198, C1orf21, C1orf216, C1orf226, C1orf35, C1orf50, C1orf52, C1orf53, C1orf54, C1orf87, C1orf94, C2orf15, C2orf42, C2orf68, C2orf76, C2orf78, C4BPA, C4BPB, C8A, C8B, CA14, CA6, CACHD1, CACNA1E, CACNA1S, CACNB4, CACYBP, CAD, CADM3, CALM2, CALML6, CAMK1G, CAMKMT, CAMSAP2, CAMTA1, CAP1, CAPG, CAPN13, CAPN14, CAPN2, CAPN8, CAPN9, CAPZA1, CAPZB, CASP9, CASQ1, CASQ2, CASZ1, CATSPER4, CATSPERE, CC2D1B, CCDC138, CCDC142, CCDC148, CCDC163, CCDC17, CCDC18, CCDC181, CCDC185, CCDC190, CCDC24, CCDC27, CCDC28B, CCDC30, CCDC85A, CCDC88A, CCDC93, CCN1, CCNL2, CCNT2, CCSAP, CCT3, CCT4, CCT7, CD101, CD160, CD164L2, CD1A, CD1B, CD1C, CD1D, CD1E, CD2, CD207, CD244, CD247, CD302, CD34, CD46, CD48, CD53, CD55, CD58, CD5L, CD84, CD8A, CD8B, CDC14A, CDC20, CDC42, CDC42BPA, CDC42SE1, CDC7, CDC73, CDCA8, CDCP2, CDK11A, CDK18, CDKL4, CDKN2C, CEBPZ, CELA2A, CELA2B, CELA3B, CELSR2, CENPA, CENPF, CENPL, CENPO, CEP104, CEP170, CEP350, CEP68, CEP85, CEPT1, CERS2, CERS6, CFAP107, CFAP126, CFAP141, CFAP144, CFAP210, CFAP276, CFAP36, CFAP45, CFAP57, CFAP74, CFH, CFHR2, CFHR4, CFHR5, CGN, CGREF1, CHAC2, CHCHD5, CHD1L, CHD5, CHI3L1, CHI3L2, CHIA, CHIT1, CHML, CHMP3, CHRM3, CHRNB2, CHST10, CHTOP, CIAO1, CIART, CIB4, CIMAP2, CIMAP3, CIMIP2C, CIMIP6, CIROZ, CKAP2L, CLASP1, CLCA1, CLCA2, CLCA4, CLCC1, CLCN6, CLCNKA, CLCNKB, CLEC20A, CLEC4F, CLHC1, CLIC4, CLIP4, CLK2, CLSPN, CLSTN1, CMPK1, CMPK2, CNGA3, CNIH3, CNIH4, CNKSR1, CNN3, CNNM3, CNNM4, CNOT11, CNR2, CNRIP1, CNST, CNTN2, CNTNAP5, COA6, COA7, COBLL1, COG2, COL11A1, COL16A1, COL24A1, COL9A2, COLEC11, COLGALT2, COMMD1, COP1, COPA, COQ8A, CORT, COX20, COX5B, COX7A2L, CPLANE2, CPSF3, CPT2, CPTP, CR1, CR1L, CR2, CRABP2, CRACDL, CRB1, CREB3L4, CREG1, CREG2, CRIM1, CRNN, CROCC, CRP, CRYBG2, CRYZ, CSDE1, CSF1, CSF3R, CSMD2, CSRNP3, CSRP1, CTBS, CTH, CTNNA2, CTNNBIP1, CTPS1, CTRC, CTSE, CTSK, CTSS, CTTNBP2NL, CXCR4, CYB561D1, CYB5R1, CYB5R5, CYP1B1, CYP27C1, CYP2J2, CYP4A11, CYP4A22, CYP4B1, CYP4X1, CYRIA, CYTIP, CZIB, DAB1, DAPL1, DARS1, DARS2, DBI, DBT, DCAF6, DCAF8, DCDC2B, DCDC2C, DCLRE1B, DCST1, DCST2, DCTN1, DDAH1, DDI2, DDOST, DDR2, DDX1, DDX18, DDX20, DDX59, DEGS1, DENND1B, DENND2C, DENND2D, DENND4B, DEPDC1, DESI2, DFFA, DFFB, DGUOK, DHCR24, DHDDS, DHRS9, DHX57, DHX9, DIO1, DIPK1A, DIRAS3, DISC1, DISP1, DISP3, DLGAP3, DMAP1, DMBX1, DMRTB1, DNAAF10, DNAH14, DNAH6, DNAI3, DNAI4, DNAJC11, DNAJC16, DNAJC27, DNAJC5G, DNAJC6, DNAJC8, DNALI1, DNASE2B, DNM3, DNMT3A, DNTTIP2, DOCK7, DOK1, DPH2, DPH5, DPP10, DPP4, DPT, DPY30, DPYD, DPYSL5, DQX1, DR1, DRAM2, DRAXIN, DRC1, DRC8, DSTYK, DTL, DTNB, DUSP10, DUSP11, DUSP12, DUSP23, DYNC2LI1, DYNLT5, DYRK3, DYSF, E2F2, E2F6, EBNA1BP2, ECE1, ECHDC2, ECM1, ECRG4, EDAR, EDARADD, EDEM3, EEIG2, EFCAB14, EFCAB7, EFEMP1, EFNA1, EFR3B, EGLN1, EHBP1, EHD3, EIF2AK2, EIF2AK3, EIF2B3, EIF2B4, EIF2D, EIF3I, EIF4G3, EIF5B, EIPR1, ELAPOR1, ELAVL4, ELF3, ELK4, ELMOD3, ELOA, ELOVL1, EMC1, EMILIN1, EML4, EML6, ENAH, ENO1, ENSA, ENTREP3, EPAS1, EPB41, EPB41L5, EPC2, EPCAM, EPHA10, EPHA2, EPHA8, EPHB2, EPHX1, EPHX4, EPRS1, EPS15, EPS8L3, ERCC3, ERI3, ERICH3, ERLEC1, ERMAP, ERMN, ERO1B, ERRFI1, ESPN, ESRRG, ETAA1, ETNK2, ETV3, ETV3L, EVA1A, EVI5, EXO1, EXO5, EXOC6B, EXOC8, EXOSC10, EXTL1, EXTL2, EYA3, F11R, F13B, F3, F5, FAAH, FAAP20, FABP1, FABP3, FAF1, FAM110C, FAM151A, FAM161A, FAM163A, FAM168B, FAM177B, FAM178B, FAM20B, FAM228A, FAM76A, FAM89A, FANCL, FAP, FASTKD1, FBLIM1, FBLN7, FBXO11, FBXO2, FBXO28, FBXO41, FBXO42, FBXO44, FBXO48, FBXO6, FCAMR, FCER1A, FCER1G, FCGR2A, FCGR2B, FCMR, FCN3, FCRL1, FCRL2, FCRL3, FCRL4, FCRL5, FCRL6, FCRLA, FCRLB, FDPS, FER1L5, FEZ2, FGGY, FGR, FH, FHAD1, FHL2, FHL3, FIGLA, FIGN, FIRRM, FLAD1, FLG, FLG2, FLVCR1, FMN2, FMNL2, FMO1, FMO2, FMO3, FMO4, FMO5, FMOD, FNBP1L, FNDC4, FNDC7, FOXJ3, FOXN2, FPGT, FPGT-TNNI3K, FRRS1, FSAF1, FSHR, FUBP1, FUCA1, FYB2, G6PC2, GABPB2, GALE, GALM, GALNT13, GALNT14, GALNT2, GALNT3, GALNT5, GARIN4, GATAD2B, GBP1, GBP2, GBP3, GBP4, GBP5, GBP6, GBP7, GCA, GCC2, GCFC2, GCG, GCKR, GCLM, GCSAML, GDAP2, GEMIN6, GEN1, GFI1, GFPT1, GGCX, GGPS1, GIPC2, GJA5, GJA8, GJA9, GJB3, GJB4, GKN1, GKN2, GLI2, GLIS1, GLMN, GLUL, GMCL1, GMEB1, GNAI3, GNAT2, GNB1, GNG12, GNG4, GNL2, GNLY, GNPAT, GOLPH3L, GOLT1A, GON4L, GORAB, GPA33, GPAT2, GPATCH11, GPATCH2, GPATCH3, GPATCH4, GPBP1L1, GPD2, GPN1, GPN2, GPR137B, GPR148, GPR153, GPR157, GPR161, GPR17, GPR3, GPR37L1, GPR39, GPR61, GPR75, GPSM2, GPX7, GRB14, GREB1, GRHL1, GRHL3, GRIK3, GSTM3, GSTM4, GSTM5, GTF2A1L, GTF2B, GTF3C2, GUCA2A, GUCA2B, GYPC, H6PD, HAAO, HADHA, HADHB, HAO2, HAX1, HCN3, HDAC1, HDGF, HEATR1, HEATR5B, HECTD3, HENMT1, HES2, HES3, HEYL, HFM1, HHAT, HHIPL2, HIPK1, HIVEP3, HJV, HK2, HLX, HMCN1, HMGB4, HMGCL, HMGCS2, HMGN2, HNMT, HNRNPCL1, HNRNPLL, HNRNPR, HNRNPU, HOOK1, HORMAD1, HP1BP3, HPCAL1, HPDL, HRNR, HS1BP3, HS2ST1, HSD11B1, HSD3B1, HSD3B2, HSPB7, HSPG2, HTR1D, HTRA2, HYI, IAH1, IARS2, ICMT, ID3, IFFO2, IFI16, IFI44, IFI44L, IFIH1, IFNLR1, IFT172, IFT25, IGFN1, IGSF21, IGSF3, IGSF9, IKBKE, IL10, IL12RB2, IL18R1, IL18RAP, IL1B, IL1R1, IL1R2, IL1RN, IL20, IL22RA1, IL23R, IL24, IL33R, IL36A, IL36B, IL36G, IL36R, IL37, IL38, IL6R, ILDR2, ILF2, IMMT, IMP4, INAVA, INHBB, INKA2, INO80B, INPP4A, INPP5B, INSIG2, INSL5, INSRR, INTS11, INTS3, INTS7, IPO13, IPO9, IQCC, IQGAP3, IRF2BP2, IRF6, ISG20L2, ITGA10, ITGB1BP1, ITGB6, ITLN1, ITLN2, ITPKB, ITPRIPL1, ITSN2, IVNS1ABP, IWS1, JAK1, JMJD4, KANK4, KANSL3, KAZN, KCMF1, KCNA10, KCNA2, KCNAB2, KCNC4, KCND3, KCNG3, KCNH1, KCNH7, KCNIP3, KCNJ10, KCNJ3, KCNJ9, KCNK1, KCNK2, KCNN3, KCNQ4, KCNS3, KCNT2, KCTD3, KDF1, KDM1A, KDM3A, KDM4A, KDM5B, KHDC4, KHDRBS1, KHK, KIAA0319L, KIAA1614, KIDINS220, KIF14, KIF17, KIF1B, KIF21B, KIF26B, KIF2C, KIF3C, KIF5C, KIFAP3, KIRREL1, KISS1, KLF11, KLF17, KLHDC8A, KLHDC9, KLHL12, KLHL17, KLHL20, KLHL21, KLHL23, KLHL27, KLHL29, KLHL41, KMO, KNCN, KPLCE, KPNA6, KPRP, KRCC1, KRTCAP3, KYAT3, KYNU, L1TD1, LAD1, LAMB3, LAMC1, LAMC2, LAMTOR2, LAMTOR5, LAPTM4A, LAPTM5, LAX1, LBH, LBR, LCE2A, LCE4A, LCE5A, LCLAT1, LCT, LDAH, LDLRAD1, LDLRAP1, LEFTY1, LEMD1, LENEP, LEPR, LGALS8, LGALSL, LGR6, LHCGR, LHX4, LHX8, LHX9, LIMS1, LIMS2, LIN9, LINGO4, LIPT1, LMAN2L, LMNA, LMO4, LMOD1, LMX1A, LONRF2, LOXL3, LPAR3, LPGAT1, LPIN1, LRIF1, LRIG2, LRP1B, LRP2, LRP8, LRPPRC, LRRC38, LRRC39, LRRC40, LRRC41, LRRC42, LRRC47, LRRC52, LRRC53, LRRC7, LRRC71, LRRC8B, LRRC8C, LRRC8D, LRRIQ3, LRRN2, LRRTM1, LRRTM4, LSM10, LTAP1, LTBP1, LURAP1, LUZP1, LY75, LY75-CD302, LY9, LYG1, LYPD6B, LYPLA2, LYPLAL1, LYSMD1, LYST, LZIC, M1AP, MAB21L3, MACF1, MACO1, MAD2L2, MAEL, MAGI3, MAGOH, MAL, MAN1A2, MAN1C1, MANEAL, MAP10, MAP1LC3C, MAP3K19, MAP3K2, MAP3K6, MAP4K3, MAP4K4, MAP7D1, MAPKAPK2, MAPRE3, MARCKSL1, MARCO, MARK1, MASP2, MAST2, MAT2A, MATN1, MATN3, MBD5, MBOAT2, MCEE, MCFD2, MCL1, MCM6, MCOLN2, MCOLN3, MDH1, MDM4, MEAF6, MECR, MED8, MEF2D, MEGF6, MEIS1, MEMO1, MERTK, METTL13, METTL18, METTL25B, METTL5, MFAP2, MFN2, MFSD2A, MFSD2B, MGAT4A, MGAT5, MGST3, MIA3, MIER1, MIGA1, MINDY1, MITD1, MIXL1, MKNK1, MLLT11, MMADHC, MMEL1, MNDA, MNMIP1, MOB1A, MOB3C, MOGS, MORN1, MORN2, MOV10, MPC2, MPHOSPH10, MPL, MPV17, MPZ, MPZL1, MR1, MROH7, MROH9, MRPL19, MRPL20, MRPL24, MRPL30, MRPL33, MRPL35, MRPL37, MRPL53, MRPL55, MRPL9, MRPS14, MRPS15, MRPS21, MRPS5, MRPS9, MRTO4, MSH2, MSH4, MSH6, MSTO1, MTA3, MTF1, MTF2, MTFR1L, MTHFR, MTIF2, MTLN, MTMR11, MTOR, MTR, MTX1, MUC1, MUL1, MUTYH, MXD1, MYBPH, MYBPHL, MYCL, MYO3B, MYO7B, MYOC, MYOG, MYOM3, MYSM1, MYT1L, NADK, NAGK, NASP, NAT8, NAV1, NAXE, NBAS, NBL1, NBPF1, NBPF14, NBPF3, NCAPH, NCDN, NCF2, NCK2, NCKAP5, NCMAP, NCOA1, NCSTN, NDC1, NDUFAF7, NDUFS2, NDUFS5, NEB, NECAP2, NECTIN4, NEGR1, NEK2, NEK7, NENF, NES, NEXN, NFASC, NFIA, NFU1, NFYC, NGF, NHSL3, NIBAN1, NID1, NIFK, NIPAL3, NIT1, NKAIN1, NLRC4, NLRP3, NME7, NMI, NMNAT1, NMNAT2, NMS, NOC2L, NOL10, NOL9, NOS1AP, NOSTRIN, NOTCH2, NPAS2, NPHP1, NPHP4, NPHS2, NPL, NPPA, NPPB, NPR1, NR0B2, NR1I3, NR5A2, NRAS, NRBP1, NRDC, NRXN1, NSL1, NSUN4, NT5C1A, NT5C1B, NT5C1B-RDH14, NT5DC4, NTMT2, NTNG1, NTPCR, NTRK1, NTSR2, NUAK2, NUCKS1, NUDC, NUDT17, NUF2, NUP133, NUP210L, NVL, NXPH2, OAZ3, OBSCN, ODC1, ODF2L, ODR4, OLFM3, OLFML2B, OLFML3, OMA1, OPN3, OPRD1, OPTC, OR10J1, OR10J5, OR10K1, OR10K2, OR10R2, OR10T2, OR10X1, OR10Z1, OR11L1, OR13G1, OR14A16, OR14A2, OR14C36, OR14I1, OR14K1, OR1C1, OR2AJ1, OR2AK2, OR2B11, OR2G2, OR2G3, OR2G6, OR2L13, OR2L2, OR2L5, OR2M3, OR2M4, OR2T1, OR2T10, OR2T11, OR2T4, OR2T6, OR2T7, OR2T8, OR2W3, OR6F1, OR6K2, OR6K3, OR6K6, OR6N1, OR6N2, OR6P1, OR6Y1, ORC1, ORC4, OSBPL9, OSCP1, OSR1, OSTCP2, OTOF, OTUD3, OTUD7B, OVGP1, OXER1, P3H1, PABPC4, PACC1, PADI1, PADI2, PADI3, PADI4, PADI6, PAFAH2, PAIP2B, PALMD, PANK4, PAPOLG, PAPPA2, PAQR7, PARK7, PARP1, PARS2, PATJ, PAX8, PBX1, PBXIP1, PCARE, PCGF1, PCNX2, PCP4L1, PCSK9, PCYOX1, PDC, PDCL3, PDE4B, PDE4DIP, PDIA6, PDPN, PEA15, PEAR1, PELI1, PER3, PERM1, PEX11B, PEX13, PEX14, PEX19, PFDN2, PFKFB2, PFN4, PGBD2, PGBD5, PGD, PGLYRP3, PGLYRP4, PGM1, PHACTR4, PHC2, PHF13, PHGDH, PHOSPHO2, PHTF1, PI4KB, PIAS3, PIGC, PIGF, PIGK, PIGM, PIGR, PIGV, PIK3C2B, PIK3CD, PIK3R3, PINK1, PIP5K1A, PKDCC, PKLR, PKN2, PKP1, PKP4, PLA2G2A, PLA2G2C, PLA2G2D, PLA2G2E, PLA2G2F, PLA2G4A, PLA2G5, PLA2R1, PLB1, PLCH2, PLEK, PLEKHA6, PLEKHB2, PLEKHG5, PLEKHH2, PLEKHM2, PLEKHN1, PLEKHO1, PLK3, PLOD1, PLPP3, PLPPR5, PLXNA2, PM20D1, PMF1, PMVK, PNO1, PNPT1, PODN, POGK, POGZ, POLE4, POLR1A, POLR1B, POLR2D, POLR3C, POMC, POMGNT1, POU2F1, PPFIA4, PPIE, PPIG, PPIH, PPM1B, PPM1G, PPM1J, PPOX, PPP1CB, PPP1R12B, PPP1R15B, PPP1R21, PPP1R8, PPP2R5A, PPP3R1, PPP4R3B, PPT1, PRAMEF12, PRAMEF2, PRAMEF4, PRCC, PRDM16, PRDM2, PRDX1, PREB, PRELP, PREPL, PRG4, PRKAA2, PRKACB, PRKCE, PRKCZ, PRKD3, PRMT6, PROC, PROK1, PROKR1, PROM2, PROX1, PRPF3, PRPF38A, PRPF38B, PRPF40A, PRR30, PRR9, PRRC2C, PRRX1, PRSS38, PRUNE1, PSD4, PSEN2, PSMA5, PSMB2, PSMB4, PSMD14, PSMD4, PSME4, PSRC1, PTAFR, PTBP2, PTCD3, PTCH2, PTGER3, PTGFR, PTGFRN, PTGS2, PTPN14, PTPN18, PTPN22, PTPN4, PTPN7, PTPRC, PTPRF, PTPRU, PTRHD1, PUM1, PUM2, PUS10, PUSL1, PXDN, PYCR2, PYHIN1, QPCT, QSOX1, QTMAN, R3HDM1, RAB10, RAB11FIP5, RAB13, RAB1A, RAB25, RAB29, RAB3B, RAB3GAP1, RAB3GAP2, RAB4A, RABGAP1L, RABGGTB, RABIF, RAD51AP2, RAD54L, RALB, RALGPS2, RANBP2, RAP1A, RAP1GAP, RASAL2, RASGRP3, RASSF5, RAVER2, RBBP4, RBBP5, RBKS, RBM15, RBM34, RBM43, RBM8A, RBMS1, RBMXL1, RBP7, RC3H1, RCAN3, RCC1, RCC2, RCOR3, RCSD1, RD3, RDH14, REEP1, REG1A, REG1B, REG3G, REG4, REL, REN, RER1, RERE, RETSAT, REV1, RFX5, RFX8, RGL1, RGS1, RGS13, RGS18, RGS2, RGS21, RGS4, RGS5, RGS7, RGS8, RGSL1, RHBDL2, RHBG, RHEX, RHOB, RHOC, RHOU, RIF1, RIMKLA, RIMS3, RIT1, RLF, RMDN2, RMND5A, RNASEH1, RNASEL, RND3, RNF103, RNF103-CHMP3, RNF115, RNF149, RNF181, RNF186, RNF19B, RNF2, RNF207, RNF220, RNPEP, RO60, ROCK2, ROR1, RORC, RPA2, RPAP2, RPE65, RPF1, RPIA, RPL11, RPL22, RPL31, RPL5, RPRD2, RPS27, RPS27A, RPS6KA1, RPS6KC1, RPS7, RPS8, RPTN, RRAGC, RRM2, RRP15, RSAD2, RSBN1, RSPO1, RSRP1, RTCA, RTKN, RTN4, RUSC1, RWDD3, RXRG, RYR2, S100A10, S100A11, S100A12, S100A13, S100A14, S100A16, S100A2, S100A3, S100A4, S100A5, S100A7, S100A7A, S100A8, S100A9, S100PBP, S1PR1, SAMD11, SAMD13, SANBR, SAP130, SASS6, SCAMP3, SCCPDH, SCMH1, SCN1A, SCN2A, SCN3A, SCN7A, SCN9A, SCNM1, SCP2, SCTR, SCYL3, SDC1, SDC3, SDCCAG8, SDE2, SDF4, SDHB, SEC16B, SEC22B, SELE, SELENBP1, SELENOI, SELENON, SELL, SELP, SEMA4A, SEMA4C, SEMA4F, SEMA6C, SERBP1, SERINC2, SERPINC1, SERTAD2, SERTAD4, SESN2, SETDB1, SF3A3, SF3B4, SFN, SFPQ, SFT2D2, SFTPB, SFXN5, SGIP1, SH2D1B, SH3GLB1, SH3RF3, SH3YL1, SHC1, SHCBP1L, SHE, SHISA4, SHISAL2A, SIPA1L2, SIX2, SIX3, SKI, SLAMF1, SLAMF6, SLAMF7, SLAMF8, SLAMF9, SLC16A1, SLC16A4, SLC19A2, SLC1A4, SLC1A7, SLC20A1, SLC22A15, SLC25A24, SLC25A33, SLC25A44, SLC26A9, SLC27A3, SLC2A1, SLC2A5, SLC2A7, SLC30A10, SLC30A3, SLC30A6, SLC30A7, SLC35A3, SLC35D1, SLC35F3, SLC35F5, SLC35F6, SLC38A11, SLC39A1, SLC3A1, SLC41A1, SLC44A3, SLC44A5, SLC45A1, SLC45A3, SLC4A10, SLC4A1AP, SLC4A5, SLC50A1, SLC5A6, SLC5A9, SLC60A1, SLC66A1, SLC66A3, SLC67A2, SLC6A17, SLC6A9, SLC71A1, SLC8A1, SLC9A1, SLC9A2, SLC9A4, SLC9C2, SLFNL1, SMAP2, SMC6, SMCP, SMG5, SMG7, SMPDL3B, SMYD1, SMYD2, SMYD3, SMYD5, SNAP47, SNAPIN, SNIP1, SNRNP200, SNRNP27, SNRNP40, SNRPG, SNTG2, SNX17, SNX27, SNX7, SOAT1, SORT1, SOS1, SOWAHC, SOX13, SPAG17, SPAST, SPATA1, SPATA17, SPATA21, SPATA31H1, SPATA46, SPATA6, SPC25, SPDYA, SPEN, SPMIP3, SPMIP9, SPOCD1, SPOPL, SPRED2, SPRR4, SPRTN, SPSB1, SPTA1, SPTBN1, SRBD1, SRD5A2, SRGAP2, SRRM1, SRSF11, SRSF4, SRSF7, SSB, SSBP3, SSR2, SSU72, SSX2IP, ST3GAL3, ST3GAL5, ST6GAL2, ST6GALNAC3, ST6GALNAC5, ST7L, STAM2, STAMBP, STARD7, STEAP3, STIL, STK39, STK40, STMN1, STON1, STON1-GTF2A1L, STPG1, STPG4, STRIP1, STRN, STUM, STX12, STX6, STXBP3, SUCLG1, SUCO, SULT1C2, SULT1C3, SULT1C4, SULT6B1, SUPT7L, SUSD4, SV2A, SVBP, SWT1, SYCP1, SYDE2, SYF2, SYNC, SYPL2, SYT11, SYT14, SYT2, SYT6, SYTL1, SZRD1, SZT2, TADA1, TAF12, TAF13, TAF1A, TAF1B, TAF5L, TAL1, TANC1, TANK, TARBP1, TARDBP, TARS2, TAS1R1, TAS1R2, TATDN3, TBC1D8, TBCE, TBR1, TBX15, TBX19, TCEA3, TCEANC2, TCF7L1, TCHH, TCHHL1, TDRD10, TDRD5, TDRKH, TEDDM1, TEKT2, TEKT4, TENT5B, TENT5C, TESK2, TET3, TEX261, TEX35, TFAP2E, TFB2M, TFCP2L1, TGFA, TGFB2, TGFBR3, TGFBRAP1, TGOLN2, THADA, THAP3, THBS3, THEM5, THEMIS2, THNSL2, THRAP3, THSD7B, THUMPD2, TIA1, TIE1, TIMCC, TIPRL, TLCD4, TLR5, TM2D1, TMCC2, TMCO1, TMCO2, TMCO4, TMED5, TMEM127, TMEM131, TMEM150A, TMEM163, TMEM17, TMEM177, TMEM178A, TMEM182, TMEM183A, TMEM201, TMEM214, TMEM222, TMEM234, TMEM247, TMEM35B, TMEM37, TMEM39B, TMEM50A, TMEM51, TMEM53, TMEM54, TMEM59, TMEM61, TMEM63A, TMEM79, TMEM87B, TMEM9, TMOD4, TNFAIP6, TNFRSF1B, TNFRSF25, TNFRSF8, TNFRSF9, TNFSF18, TNFSF4, TNN, TNNI1, TNNT2, TNR, TOE1, TOGARAM2, TOMM40L, TOR1AIP1, TOR1AIP2, TP53BP2, TP53I3, TP73, TPM3, TPO, TPR, TPRG1L, TRABD2A, TRAF3IP3, TRAF5, TRAPPC12, TRAPPC3, TRIB2, TRIM11, TRIM33, TRIM45, TRIM46, TRIM54, TRIM58, TRIM63, TRIM67, TRIT1, TRMT13, TRMT1L, TRMT61B, TRNAU1AP, TSACC, TSEN15, TSGA10, TSHB, TSLIG1, TSLIG2, TSLIG3A, TSN, TSNAX, TSPAN1, TSPAN2, TSPYL6, TSSK3, TTC13, TTC21B, TTC22, TTC24, TTC27, TTC31, TTC32, TTC39A, TTC4, TTC7A, TTF2, TTL, TTLL10, TTLL7, TUFT1, TUT4, TXLNA, TXNDC12, TXNDC9, TXNIP, TYW3, UAP1, UBAP2L, UBE2J2, UBE2Q1, UBE2T, UBE2U, UBE4B, UBIAD1, UBL4B, UBQLN4, UBR3, UBR4, UBXN10, UBXN11, UBXN4, UCHL5, UFC1, UGGT1, UGP2, UHMK1, UNC50, UPP2, UQCRH, URB2, UROD, USF1, USH2A, USP1, USP21, USP24, USP33, USP34, USP39, USP48, UTP11, UTP25, UTS2, UXS1, VAMP3, VAMP4, VAMP5, VAMP8, VANGL1, VANGL2, VASH2, VAV3, VCAM1, VIT, VMA22, VN1R5, VPS13D, VPS45, VPS54, VPS72, VRK2, VSIG8, VSNL1, VTCN1, VWA3B, VWA5B1, WARS2, WASF2, WBP1, WDCP, WDPCP, WDR26, WDR3, WDR33, WDR35, WDR43, WDR47, WDR54, WDR64, WDSUB1, WDTC1, WLS, WNT2B, WNT3A, WNT4, WRAP73, XCL2, XDH, XIRP2, XPO1, XPR1, YARS1, YBX1, YIPF1, YIPF4, YOD1, YTHDF2, YY1AP1, ZBTB17, ZBTB18, ZBTB37, ZBTB40, ZBTB41, ZBTB48, ZBTB8A, ZBTB8B, ZC3H11A, ZC3H12A, ZC3H6, ZC3H8, ZCCHC17, ZDHHC18, ZEB2, ZFP69, ZFP69B, ZFYVE9, ZMPSTE24, ZMYM1, ZMYM4, ZMYM6, ZMYND12, ZNF124, ZNF281, ZNF326, ZNF362, ZNF436, ZNF496, ZNF512, ZNF513, ZNF514, ZNF593, ZNF638, ZNF644, ZNF669, ZNF670, ZNF672, ZNF678, ZNF683, ZNF684, ZNF687, ZNF691, ZNF692, ZNF695, ZNHIT6, ZP4, ZRANB2, ZRANB3, ZSCAN20, ZSWIM5, ZYG11A, ZYG11B, ZZZ3

Column: srep44260-s2.xls-Sheet1-Unnamed_0
Caption: Supplementary Table S1
Genes (104): ACSF3, AHCYL1, ATP1A3, ATP5F1B, BTN1A1, CD164L2, CD1B, CD96, CDH13, CDK11A, CDV3, CDYL, CFAP74, CLASP1, CLEC5A, CREB3L3, CYC1, DDX5, DDX55, DNASE1L1, DTD1, EFNB2, FBXL2, FBXW10, FCER2, FEZF1, FOLR3, FOXP2, FUZ, FYB1, GIMAP7, GLE1, GLP1R, GPR158, GRIK3, GTF2H3, HIPK3, HIVEP1, HMGA1, HNRNPD, HOXA3, HSD17B14, INAVA, KCNMA1, KRTAP12-2, LYN, MAEA, MATR3, MINDY3, MIPEP, MLST8, MRPL18, MTA2, NFU1, NOP58, NSD2, NSG2, OR1J2, OR5F1, OR5P3, OR8B4, OSBPL2, PAIP1, PALB2, PATZ1, PCCB, PIGK, PLEKHG5, PODXL, POLR1A, POU2F2, PPFIBP1, PPP1R21, PXDN, PXT1, RAB31, RAB7A, RBM5, REEP1, RNF149, RPL23A, RUNX1T1, SCFD1, SEC62, SEPTIN9, SERTM1, SMAD5, SNPH, SOD2, SPINT3, SPPL3, SUGT1, SUPT3H, TAF6, TMEM87A, TNNT2, TOPBP1, TRIM13, UVRAG, VAX1, ZC3H4, ZCCHC14, ZNF134, ZSCAN31

Column: srep44260-s3.xls-Feuil1-Unnamed_0
Caption: Supplementary Table S2
Genes (67): AHI1, AJAP1, ALMS1, ARL6, ATXN10, B9D1, B9D2, BBS1, BBS10, BBS12, BBS2, BBS4, BBS5, BBS7, BBS9, CC2D2A, CCDC28B, CCDC40, CEP290, CEP41, DCDC2, DNAAF19, DNAAF2, DNAAF3, DNAAF4, DNAH5, DRC1, DYNC2H1, EVC, EVC2, HERC2, IFT122, IFT140, IFT172, IFT25, IFT27, IFT38, IFT56, IFT57, IFT80, IFT88, KDM1A, KIF17, KIF3B, MKKS, NEK8, NPHP3, ODAD1, OFD1, ORC1, PAFAH1B1, PCM1, PKD1, PKD2, RP2, RPGR, RPGRIP1L, RTTN, SDCCAG8, SUFU, SYNE2, TRIM3, TTC21B, TTLL3, TTLL6, TUBA1A, WDR19

Column: srep44260-s3.xls-Feuil1-Unnamed_1
Caption: Supplementary Table S2
Genes (67): AHI1, AJAP1, ALMS1, ARL6, ATXN10, B9D1, B9D2, BBS1, BBS10, BBS12, BBS2, BBS4, BBS5, BBS7, BBS9, CC2D2A, CCDC28B, CCDC39, CCDC40, CEP290, CEP41, DCDC2, DNAAF19, DNAAF2, DNAAF3, DNAAF4, DNAH5, DRC1, DYNC2H1, EVC, EVC2, HERC2, IFT122, IFT140, IFT172, IFT25, IFT27, IFT38, IFT56, IFT57, IFT80, IFT88, KDM1A, KIF17, KIF3B, MKKS, NEK8, NPHP3, ODAD1, OFD1, ORC1, PAFAH1B1, PCM1, PKD1, PKD2, RP2, RPGR, RPGRIP1L, RTTN, SDCCAG8, SUFU, SYNE2, TRIM3, TTC21B, TTLL3, TTLL6, TUBA1A
